Paper: PMC2721157
Gene lists read by software from the paper's tables and supplementary files (Rummagene). Names were converted to human gene symbols, whatever the organism studied; row order is not kept.

Column: v1.xml-Table_2-Gene
Genes (8): ID1, NQO1, IL1R1, TP53, VEGFA, GAPDH, EGR1, HPSE
